Gene lists read by software from the paper's tables and supplementary files (Rummagene). Names were converted to human gene symbols, whatever the organism studied; row order is not kept.

Genes (20): AACS, ACAT2, CDK5RAP2, DHCR7, EBP, ELOVL6, EML1, ERG28, FDFT1, FDPS, FGFBP1, GINS3, HMGCR, HMGCS1, INSIG1, MSMO1, MVD, SQLE, TM7SF2, TMEM97
Column: pone.0142037.s006.docx-0-Unnamed_0
Caption: p-value < 0.05 in patients taking or not statins, which corresponded to 21 genes (**S4 Table**)  Genes (probe sets) differentially expressed between statin groups in the discovery and replication cohorts excluding patients with severe COPD.(DOCX)  Click here for additional data file

Genes (12): ACAT2, DHCR7, EBP, ERG28, FDFT1, FDPS, HMGCR, HMGCS1, INSIG1, SQLE, TM7SF2, TMEM97
Column: pone.0142037.s004.docx-0-Gene
Caption: Primers for target and reference genes, amplicon sizes, and annealing temperatures are shown in **S2 Table**  Primers used for the quantitative real-time PCR (qPCR).(DOCX)  Click here for additional data file

Genes (21): AACS, ACAT2, ANAPC7, CDK5RAP2, DHCR7, EBP, ELOVL6, EML1, ERG28, FDFT1, FDPS, FGFBP1, GINS3, HMGCR, HMGCS1, INSIG1, MSMO1, MVD, SQLE, TM7SF2, TMEM97
Column: pone.0142037.s005.docx-0-Unnamed_0
Caption: the discovery cohort were replicated in the merged Groningen-UBC set. Results are shown in **S3 Table**  Validation of genes (probe sets) differentially expressed between statin groups in the combined Groningen-UBC set.(DOCX)  Click here for additional data file

Paper: PMC4633125
